Paper: PMC10000432
Gene lists read by software from the paper's tables and supplementary files (Rummagene). Names were converted to human gene symbols, whatever the organism studied; row order is not kept.

Column: cancers-15-01600.nxml--Name
Caption: in a LightCyler® 480 (Roche, Basel, Switzerland) thermocycler. The primers used are shown in **Table 1**  Primers used for PCR experimentsVDAC3TRPV6TRPP1TRPC5SPCA2SEPTIN6PMCA4ORMDL3MCU
Genes (9): ATP2B4 ATP2C2 MCU ORMDL3 PKD1 SEPTIN6 TRPC5 TRPV6 VDAC3
